Paper: PMC7041720 (part 1 of 4)
Gene lists read by software from the paper's tables and supplementary files (Rummagene). Names were converted to human gene symbols, whatever the organism studied; row order is not kept.

Column: JEM_20191130_TableS5.xlsx-enterocyte_specific-Unnamed_0
Caption: to small molecule transport were enriched in the large intestine (Fig. 2 A and **Table S5**)  Click here for additional data file
Genes (192): AADAC, ACAA1, ACE, ACE2, ADIRF, AGPAT2, AKAP19, AKR1A1, AKR7A3, ALDOB, ALPI, AMN, ANPEP, ANXA4, AOC1, APOA1, APOA4, APOB, APOC3, AQP3, ARL4A, ASS1, ATOX1, ATP1A1, B2M, BIRC3, BLOC1S1, BLVRB, C11orf86, C19orf33, C1QTNF12, CBR1, CD68, CD74, CDHR2, CDHR5, CDKN1A, CES2, CFDP1, CHP2, CIDEB, CLDN15, CLDN3, CLDN4, CMBL, CNDP2, CPO, CREB3L3, CRIP1, CST3, CTSD, CYB5A, CYBRD1, CYP2D6, CYP3A4, CYP3A5, DEFA5, DGAT1, DHRS11, DHRS7, DNASE1, DPEP1, EDF1, ENPEP, ESPN, EZR, FABP1, FABP2, FABP6, FAM3B, FBP1, FBXW5, FCGRT, FTH1, FTL, FUOM, GDA, GLRX, GPX4, GSTA1, GUCA2A, GUCA2B, GUK1, HEBP1, HHLA2, HLA-A, HLA-C, HLA-DQB1, HLA-DRA, HLA-DRB1, HLA-DRB5, HPGD, HSD17B11, HSD17B2, IFI27, IL32, ISG15, KHK, KRT19, KRT20, KRT8, LDHA, LEAP2, LGALS2, LGALS3BP, MAF, MALL, MDK, MEP1A, MGAM, MISP, MME, MPST, MS4A10, MS4A8, MT-CO1, MT-ND2, MT-ND5, MTTP, MUC17, MVP, MYH14, MYL12B, MYO1A, NAALADL1, NAPRT, NHERF1, NR1H4, OAT, PBLD, PCK1, PCK2, PDK4, PDZK1, PEPD, PHGR1, PLAAT4, PLAC8, PMP22, PRAP1, PRR13, PRSS3, PSME2, PTGR1, RBP2, REEP6, REG1B, RHOC, RTN4, S100A14, SAT1, SAT2, SCIN, SDCBP2, SELENOP, SEMA3B, SERPINA1, SGK1, SI, SLC10A2, SLC15A1, SLC26A3, SLC39A5, SLC51A, SLC51B, SLC5A1, SLC5A12, SLC67A1, SLC6A19, SLC6A8, SLC7A7, SLC7A9, SMIM24, SMPDL3A, SPINT1, SULT1A1, SULT1A2, TCN2, TDP2, TM4SF20, TM4SF5, TMBIM6, TMEM120A, TMEM176A, TMEM176B, TMEM220, TMEM37, TMIGD1, UBC, VAMP8, XPNPEP2, ZFP36

Column: JEM_20191130_TableS5.xlsx-enterocyte_in_ileum-Unnamed_0
Caption: to small molecule transport were enriched in the large intestine (Fig. 2 A and **Table S5**)  Click here for additional data file
Genes (498): AADAC, ABCB1, ABCG2, ABHD14B, ACAA1, ACE, ACE2, ACO2, ACOT7, ACSL5, ACY1, ACY3, ADI1, ADIRF, AGPAT2, AGR3, AIG1, AK2, AKR1A1, AKR1B10, AKR1C3, AKR7A2, AKR7A3, ALDH1A1, ALDOB, ALDOC, ALKBH7, ALPI, AMN, ANGPTL4, ANO6, ANPEP, ANXA13, ANXA4, AOC1, AP3S1, APOA1, APOA4, APOB, APOBEC1, APOC3, APOM, AQP1, AQP3, AQP7, ARG2, ARHGDIG, ARL4A, ARL5A, ARL6IP4, ARLN, ARPC1B, ASS1, ATOX1, ATP1A1, ATP5F1D, ATP5MC2, ATP5ME, ATP6V1F, BDH2, BIRC3, BLVRB, BNIP3, BPHL, BST1, BTF3, BTG2, BTNL8, C11orf24, C11orf86, C17orf78, C19orf53, C1orf115, C8G, CALM1, CAMLG, CASP4, CBR1, CCDC25, CCL15, CCL25, CCNG1, CCNI, CCNL1, CD68, CD74, CD82, CDCA3, CDHR2, CDHR5, CES2, CFB, CFDP1, CHN2, CHP2, CIDEB, CIDEC, CIRBP, CISD1, CISD3, CLDN15, CLDN3, CMBL, CNDP2, COMT, COMTD1, COQ4, COX4I1, COX7C, CPO, CPS1, CREB3L3, CRIP1, CRYL1, CRYZ, CST3, CTSH, CUBN, CYB5A, CYBRD1, CYP27A1, CYP2C9, CYP2D6, CYP2J2, CYP3A4, CYP3A5, CYP4F2, CYP4F3, DAB1, DBP, DDC, DDRGK1, DDT, DEFA5, DEFA6, DEGS2, DGAT1, DGCR6L, DHDH, DHRS1, DHRS11, DHRS4L2, DHRS7, DMBT1, DNASE1, DNPEP, DNPH1, DPEP1, DPP4, DPP7, ECHS1, EDF1, EDN2, EEF1A1, EEF1B2, EEF1D, EEF2, EIF1, EIF3G, EIF3K, EIF4A2, EMB, ENO1, ENPEP, EPHX2, EPN1, ERICH4, ESPN, ETFB, FABP2, FABP6, FADS6, FAHD2A, FAM151A, FAM3B, FAM3C, FBP1, FBXL15, FBXW5, FCGRT, FIBP, FIS1, FKBP5, FKBP8, FLVCR1, FMO1, FTH1, FTL, FUOM, G6PC1, GADD45B, GALK1, GAPDH, GATM, GCHFR, GDA, GFER, GK, GLRX, GLS, GLYCTK, GOLT1A, GOSR2, GPD1, GPR160, GPX4, GSTA1, GSTA2, GSTK1, GSTM3, GSTM4, GSTO1, GUCA2A, HAAO, HADH, HADHA, HADHB, HAGH, HEBP1, HID1, HLA-A, HLA-DMA, HLA-DMB, HLA-DPA1, HLA-DPB1, HLA-DQB1, HLA-DRA, HLA-DRB1, HLA-DRB5, HNF4G, HOOK2, HSD17B11, HSD17B2, HSPA8, HYI, IDNK, IFT20, IGBP1, IL32, ING2, KCNJ13, KHK, KRT14, KRT19, LDHA, LEAP2, LGALS2, LGMN, LIPA, LPGAT1, MAF, MAFB, MALRD1, MAOA, MAOB, MATN2, MDK, MEP1A, MEP1B, MFSD2A, MGAM, MGST2, MGST3, MISP, MLXIPL, MME, MOGAT2, MPST, MRPL55, MRPS21, MS4A10, MS4A8, MSRA, MT1A, MT1F, MT1H, MT1X, MT2A, MTHFS, MTTP, MUC17, MUC3A, MYL9, MYO1A, NAALADL1, NABP1, NACA, NAPRT, NAT8, NDUFB10, NDUFS7, NFKBIA, NHERF1, NOP53, NQO2, NR1H4, NTS, NUCB1, NUDT14, NUDT16, OAT, OAZ1, OCIAD2, OSGIN1, OSR2, OTC, P4HB, PBLD, PCBD1, PCBP2, PCK1, PCK2, PCYT2, PDE9A, PDK2, PDK4, PDLIM1, PDLIM2, PDZD7, PDZK1, PEBP1, PEPD, PFDN5, PFN2, PGRMC1, PGRMC2, PHPT1, PLA2G12B, PLAAT3, PLAAT4, PLB1, PLCB3, PLIN2, PLIN3, PLLP, PMM1, PMP22, PMVK, PNRC1, POR, PPP1CC, PPP1R15A, PPP1R16A, PQBP1, PRAP1, PRDX1, PRDX2, PRELID1, PRR13, PRXL2A, PSMA2, PSMB9, PSMD8, PSME1, PSME2, PTGR1, PTMS, PYCARD, QPRT, RAB17, RAMP1, RBBP8NL, RBKS, RBP2, REEP6, REG1A, REG1B, REG3A, REG4, RGS2, RHOBTB2, RNF181, RNF5, RPL10, RPL14, RPL29, RPS27, RPS27L, RTN4, S100A14, SAR1B, SAT2, SCIN, SCRN2, SDF4, SEC13, SELENOK, SELENOP, SEMA3B, SERPINA1, SERPINB6, SFXN3, SGK1, SI, SLC10A2, SLC13A1, SLC13A2, SLC15A1, SLC23A1, SLC25A1, SLC25A45, SLC25A5, SLC25A6, SLC28A1, SLC2A2, SLC2A5, SLC34A3, SLC35B1, SLC37A4, SLC39A4, SLC39A5, SLC3A1, SLC43A2, SLC4A7, SLC51A, SLC51B, SLC52A1, SLC5A1, SLC5A12, SLC5A9, SLC67A1, SLC6A19, SLC6A20, SLC6A4, SLC7A7, SLC7A9, SLIRP, SMIM19, SMIM24, SMIM26, SMLR1, SOD1, SOX6, SPCS1, SPINK1, SPINK4, SPMIP6, SPSB1, ST13, STAU2, SUCLG1, SULT1A1, SULT1A2, SULT1A3, SULT2A1, SULT2B1, SURF1, SUSD2, TCN2, TECR, TENT5A, TGM2, THOP1, TKFC, TM4SF20, TM4SF4, TM4SF5, TM6SF2, TMC5, TMED4, TMEM120A, TMEM176A, TMEM176B, TMEM219, TMEM220, TMEM25, TMEM253, TMEM256, TMEM37, TMEM41A, TMEM82, TMEM92, TMIGD1, TMT1B, TNIP2, TNNC2, TOMM7, TONSL, TOR1AIP2, TPI1, TPT1, TREH, TTC36, TUBB2A, UBB, UBXN1, UGT2A3, UGT2B7, USH1C, VAMP5, VIL1, VKORC1, VPS28, VSIR, WDR83OS, XBP1, XPNPEP2, ZFP36

Column: JEM_20191130_TableS5.xlsx-enterocyte_in_large_intestine-Unnamed_0
Caption: to small molecule transport were enriched in the large intestine (Fig. 2 A and **Table S5**)  Click here for additional data file
Genes (485): AAK1, ABCC3, ABHD17C, ACAT1, ACSS2, ACTG1, ACTN4, ACTR2, ACTR3, ACVRL1, ADH1C, ADM, AGR2, AHCYL2, AIFM3, AK1, APOBR, APP, APPL2, AQP8, AREG, ARF3, ARL14, ARPC4, ATP10B, ATP1B1, ATP1B3, ATP2A2, ATP2A3, ATP2B1, ATP5MC1, ATP8B1, B3GALT5, B3GNT7, B4GALNT3, B4GALT1, B4GALT5, BACE2, BBLN, BCAS1, BCL10, BHLHE41, BSG, C12orf57, C12orf75, C1QBP, C8orf33, C9orf152, CA1, CA12, CA2, CA4, CA7, CAB39, CAMK2N1, CANT1, CAP1, CAPG, CAPN2, CAPN5, CAPN8, CASP7, CCL28, CD164, CD177, CD24, CD320, CD59, CD63, CD9, CDC42, CDC42EP5, CDC42SE2, CDH1, CDH17, CDX1, CDX2, CEACAM1, CEACAM5, CEACAM6, CEACAM7, CES3, CFTR, CHMP2B, CITED2, CKB, CLCA4, CLCN3, CLDN23, CLDN8, CLMN, CLSTN1, CLTC, CMTM6, CNNM4, COL17A1, COXFA4L3, CPM, CREB3L1, CSTB, CTBP2, CTDSP2, CTNNA1, CTNND1, CTSA, CTSS, CTTN, CYBA, CYCS, CYSTM1, DAZAP2, DCTPP1, DDAH2, DDX60, DEFB1, DENND2A, DHCR24, DHRS9, DNM2, DSC2, DSG2, DST, DSTN, DUOX2, DYNLL1, EFNB2, EGR1, EHF, EIF4G2, EMP1, EMP2, ENDOD1, ENTPD5, EPAS1, EPS8, ERN2, ESRP1, ETHE1, ETNK1, F2RL1, FABP1, FABP5, FAM120A, FAM162A, FAM3D, FBXO32, FCGBP, FHL2, FKBP1A, FLNB, FNIP2, FRYL, FXYD3, FZD5, GALNT12, GALNT7, GCNT3, GDF15, GFPT1, GGH, GGT6, GIPC1, GLUL, GNAQ, GNB2, GNE, GNPTAB, GOLM1, GOLM2, GPA33, GPR15LG, GPRC5A, GPX2, GRN, GSKIP, GSN, GTF2A2, H2AJ, H3-3A, H3-3B, HDAC1, HEBP2, HIGD1A, HIGD2A, HK2, HMGCR, HMGCS2, HNRNPAB, HOXB13, HOXB9, HRCT1, HSBP1L1, HSD11B2, HSPA1A, HSPA1B, HSPB1, ID1, ID3, IER3, IFI27, IFITM3, IGFBP2, IL18, IL2RG, IP6K2, IQGAP1, ISG15, ITGA6, ITGB1, ITM2C, ITPRID2, IVNS1ABP, JAG1, JUP, KLF3, KLF4, KLF5, KLF6, KMT2E, KRAS, KTN1, LAMA1, LAMTOR4, LCN2, LDHB, LDHD, LEFTY1, LGALS3, LGALS4, LGALS9, LGR4, LIMA1, LITAF, LLGL2, LMNA, LPP, LRATD1, LRRC1, LRRC19, LSR, LYPD8, MACIR, MAL2, MAP2K6, MARCKS, MARCKSL1, MAZ, MCL1, MGLL, MGST1, MICOS10, MIDN, MIER1, MIER3, MLEC, MLXIP, MPC1, MRPL12, MRPL41, MS4A12, MT-ATP6, MT-CO2, MT-CO3, MT-ND1, MT-ND3, MT-ND4, MT-ND4L, MT-ND5, MT1M, MUC1, MUC12, MUC13, MUC4, MUC5B, MXD1, MXI1, MYH9, MYL12A, MYLK, MYO1D, MZT2B, NANS, NDRG2, NET1, NFKBIZ, NHSL3, NICOL1, NME1, NOX1, NPDC1, NR2F6, NUCKS1, NUDT4, NUPR1, NXPE4, OAS1, OLFM4, PACSIN2, PADI2, PAQR8, PARM1, PAWR, PCSK7, PDCD6IP, PDE4C, PDZK1IP1, PEX26, PFN1, PHB1, PI3, PIGR, PIGZ, PIP5K1B, PKIB, PKP2, PLA2G10, PLA2G2A, PLAC8, PLAUR, PLCD1, PLCD3, PLCE1, PLOD2, PLSCR1, PNKD, PPARG, PPP1CB, PPP1R1B, PRAC1, PRDX6, PRKACB, PRR15, PRSS23, PTMA, PTP4A1, PTP4A2, PTPRF, PYGB, QSOX1, RAB11A, RAB32, RAB5IF, RAC1, RAD21, RARRES2, RBM47, RCAN1, RETREG1, RFK, RHBDL2, RHOB, RNASE1, RNF145, RNF186, RPL23, RPL37A, RPL4, RPS18, RPS2, RPS6, RPSA, RRBP1, RSU1, S100A10, S100A11, S100A6, S100P, SAMD9, SATB2, SCNN1A, SCNN1B, SDC4, SDCBP, SELENBP1, SELENOW, SERINC5, SFN, SH3BGRL2, SH3BGRL3, SH3KBP1, SHD, SIAE, SIRT6, SLC12A2, SLC16A1, SLC16A3, SLC16A9, SLC17A4, SLC20A1, SLC25A24, SLC26A2, SLC26A3, SLC35A3, SLC38A1, SLC40A1, SLC44A1, SLC44A4, SLC4A4, SLPI, SMAGP, SMIM14, SMIM22, SNORC, SOD2, SOX4, SPATS2L, SPINK5, SPPL2A, SPTAN1, SPTBN1, SPTSSA, SQOR, ST14, ST3GAL4, ST6GALNAC1, ST6GALNAC6, STARD10, STK24, STX3, SYNGR2, SYTL2, TAX1BP3, TBL1XR1, TCEA3, TCEAL9, TCF7L2, TFCP2L1, TFF1, TFF3, TFRC, THBS1, TINAGL1, TLE5, TM9SF3, TMBIM4, TMED10, TMED9, TMEM123, TMEM171, TMEM238L, TMEM50A, TMEM54, TMEM87A, TMPRSS2, TMPRSS4, TMSB4X, TNFRSF21, TOB1, TP53INP2, TPD52, TPM3, TPM4, TRABD2A, TRIOBP, TRPM4, TRPM6, TSC22D1, TSPAN1, TSPAN3, TSPAN6, TSPO, TST, TUBA1B, TXNIP, UGDH, UGP2, UPP1, UQCRFS1, USP53, VAPA, VAV3, VMP1, VPS37B, VSIG2, WASL, WDR1, WFDC2, WLS, YWHAB, YWHAH, YWHAQ, YWHAZ, ZBTB7A, ZFP36L2, ZG16B

Column: JEM_20191130_TableS5.xlsx-enterocyte_in_colon-Unnamed_0
Caption: to small molecule transport were enriched in the large intestine (Fig. 2 A and **Table S5**)  Click here for additional data file
Genes (353): ABCC3, ABHD17C, ACAT1, ACTG1, ACTN4, ACTR2, ACTR3, ACVRL1, ADH1C, AGR2, AHCYL2, AK1, ANXA2, APOBR, APP, AQP8, AREG, ARF3, ARL14, ATP10B, ATP2A3, ATP5MC1, ATP5PB, ATP8B1, AXDND1, B4GALNT2, B4GALT1, BACE2, BBLN, BCAS1, BEX3, BSG, C12orf57, C1QBP, C9orf152, CA1, CA12, CA2, CA4, CA7, CANT1, CAP1, CAPG, CAPN2, CAPN8, CCL28, CD24, CD320, CD59, CD63, CD9, CDC42EP5, CDH17, CDX1, CDX2, CEACAM1, CEACAM5, CEACAM6, CEACAM7, CFTR, CKB, CLCA4, CLTC, CMTM6, COA3, COXFA4L3, CSTB, CTSC, CTSS, CXCL3, CYBA, CYCS, DCTPP1, DDX60, DENND2A, DHCR24, DHRS9, DSC2, DSG2, DSTN, DUOX2, DUSP6, DUT, DYNLL1, EBPL, EFNB2, EGR1, EHF, EI24, EIF5A, ELOB, EMP2, ERN2, ESRP1, ETHE1, ETNK1, FABP1, FABP5, FAM120A, FAM162A, FAM3D, FBL, FCGBP, FLNB, FRYL, FXYD3, GCNT3, GFPT1, GGH, GIPC1, GLUL, GNE, GOLM1, GPA33, GPR15LG, GPT, GPX2, GRN, GSKIP, H2AZ1, H3-3B, HDAC1, HEBP2, HIGD1A, HK2, HMGCR, HMGCS2, HMGN2, HMGN3, HNRNPA3, HNRNPAB, HOXB9, HRCT1, HSD11B2, HSP90AA1, HSP90B1, HSPA1A, HSPA1B, HSPB1, ID1, ID3, IER3, IFI27, IFITM3, IGFBP2, IL18, IQGAP1, ISG15, ISG20, ITGA6, ITM2C, KLF4, KLF5, KMT2E, KRT18, KTN1, LCN2, LDHB, LDHD, LEFTY1, LGALS4, LGALS9, LITAF, LLGL2, LMNA, LYPD8, MAL2, MAP2K6, MARCKS, MARCKSL1, MECOM, MGLL, MGST1, MICOS10, MLEC, MLXIP, MRPL12, MS4A12, MT-ATP6, MT-CO1, MT-CO2, MT-CO3, MT-CYB, MT-ND1, MT-ND4, MUC1, MUC12, MUC4, MUC5B, MX1, MZT2B, NANS, NCOA7, NDRG2, NDUFV1, NICOL1, NME1, NOX1, NUCKS1, NUPR1, NXPE4, OAS1, ODC1, OLFM4, PADI2, PARM1, PCSK7, PDE4C, PDIA4, PDZK1IP1, PFN1, PHB1, PI3, PIGR, PKIB, PKIG, PKP2, PLA2G10, PLA2G2A, PLAC8, PLCD3, PLCE1, PLP2, PLSCR1, PNKD, PPIA, PPP1R1B, PRDX6, PRKACB, PTMA, PTP4A1, QSOX1, RAB11A, RAB25, RAB32, RAB5IF, RAC1, RBM3, RBM47, RFK, RHOB, RNF145, RNF186, RPL10A, RPL13, RPL13A, RPL15, RPL18A, RPL22, RPL23, RPL27, RPL31, RPL32, RPL35, RPL36, RPL36A, RPL37A, RPL39, RPL4, RPL6, RPLP0, RPLP1, RPLP2, RPS11, RPS12, RPS16, RPS17, RPS18, RPS19, RPS2, RPS21, RPS24, RPS29, RPS3, RPS4X, RPS5, RPS6, RPS7, RPS8, RPS9, RPSA, RRBP1, S100A10, S100A11, S100A6, SATB2, SDCBP, SELENBP1, SELENOW, SERF2, SERINC5, SET, SFN, SH3BGRL2, SH3BGRL3, SH3KBP1, SLC12A2, SLC16A1, SLC20A1, SLC26A2, SLC26A3, SLC38A1, SLC44A1, SLC4A4, SLPI, SMAGP, SMIM14, SNORC, SNRPF, SOD2, SOX4, SPTBN1, SQOR, STARD10, SUCLG2, SYNGR2, TCEA3, TCEAL9, TCIM, TFRC, TLE5, TM9SF3, TMBIM4, TMED3, TMED9, TMEM123, TMEM54, TMPRSS2, TMSB4X, TPD52, TPM3, TPM4, TRABD2A, TSC22D1, TSPAN1, TSPAN6, TSPO, TST, TTLL12, TUBA1B, TXNIP, UGDH, UGP2, UPP1, UQCRFS1, UQCRH, USP53, VSIG2, YWHAB, YWHAZ, ZBTB7A, ZG16, ZG16B

Column: JEM_20191130_TableS5.xlsx-enterocyte_in_rectum-Unnamed_0
Caption: to small molecule transport were enriched in the large intestine (Fig. 2 A and **Table S5**)  Click here for additional data file
Genes (630): AAK1, ABCA5, ABCC3, ABHD17C, ABHD3, ABRACL, ACAT1, ACHE, ACSS2, ACTG1, ACTN4, ACTR2, ACVRL1, ADAM10, ADM, AGR2, AHCYL2, AHNAK, AK1, AKAP19, ALDOA, ANKRD9, APOBEC3C, APOBR, APP, APPL2, AQP8, AREG, ARF1, ARF3, ARL14, ARL6IP5, ARPC2, ARPC3, ARRDC4, ATF3, ATP10B, ATP1B1, ATP1B3, ATP2A2, ATP2A3, ATP2B1, ATP6V0B, ATP8B1, B3GALT5, B3GNT3, B3GNT7, B4GALNT3, B4GALT5, BAMBI, BCAS1, BCL10, BHLHE40, BHLHE41, BMP2, BMP3, BSG, C12orf75, C19orf33, C8orf33, CA1, CA12, CA2, CA4, CA7, CAB39, CAMK2N1, CANT1, CAP1, CAPN2, CAPN5, CASP7, CCL28, CD14, CD164, CD177, CD24, CD59, CD9, CDA, CDC42, CDC42EP5, CDC42SE2, CDCP1, CDH1, CDH17, CDKN1A, CDKN2B, CDX1, CDX2, CEACAM1, CEACAM5, CEACAM6, CEACAM7, CEP170B, CERS6, CES3, CFL1, CGN, CHMP2B, CHMP4B, CITED2, CKB, CLCA4, CLCN2, CLCN3, CLDN23, CLDN8, CLMN, CLSTN1, CLTB, CLTC, CMPK1, CMTM6, CNNM4, COL17A1, COXFA4L3, CPM, CREB3L1, CRIM1, CTDSP2, CTNNA1, CTNNB1, CTNND1, CTSA, CTSD, CTSE, CTSS, CTTN, CYB5B, CYSTM1, DAB2IP, DAZAP2, DDAH2, DDX60, DEFB1, DENND2A, DHCR24, DHRS9, DNM2, DSC2, DSG2, DST, DSTN, DUOX2, DUSP1, DYNC1LI2, DYNLL1, DYRK2, ECE1, EDEM3, EFCAB14, EFNA1, EGFR, EGLN3, EGR1, EHBP1L1, EIF4EBP2, EIF4G2, ELF3, EMP1, EMP2, ENDOD1, ENTPD5, ENTPD8, EPAS1, EPB41L4B, EPCAM, EPS8, ERBB3, ETHE1, F11R, F2RL1, FABP1, FABP5, FAM120A, FAM162A, FAM3D, FAM8A1, FBXO32, FCGBP, FHL2, FKBP1A, FLNB, FNIP2, FOS, FOSB, FOXO3, FOXP1, FTH1, FUCA1, FXYD1, FXYD3, FZD5, GALNT1, GALNT12, GALNT5, GALNT7, GCNT3, GDF15, GFPT1, GIPC1, GLDN, GNA11, GNA13, GNAQ, GNB2, GNG12, GNG5, GNPTAB, GOLM1, GPA33, GPD1L, GPR15LG, GPRC5A, GPX2, GRN, GSKIP, GSN, GTF2A2, GTF3C6, H1-0, H1-2, H2AJ, H3-3A, H3-3B, HDAC1, HEBP2, HEPH, HHLA2, HIGD1A, HIGD2A, HK2, HLA-B, HLA-G, HMGCS2, HNF4A, HNRNPAB, HOXA13, HOXB13, HOXD11, HPGD, HRCT1, HSBP1L1, HSPB1, ID2, IER2, IER3, IFNGR2, IGSF9, IL10RB, IL2RG, INAVA, INSL5, INSR, IP6K2, IQGAP1, IST1, ITGB1, ITM2C, ITPRID2, IVNS1ABP, JAG1, JAK1, JPT1, JUN, JUNB, JUND, JUP, KCNK1, KCNK6, KIF13B, KLF10, KLF3, KLF4, KLF5, KLF6, KRAS, KRCC1, KRT20, KRTAP13-2, KTN1, LAMA1, LAMA3, LAMTOR4, LEFTY1, LGALS3, LGALS4, LGALS9, LGALS9C, LGR4, LIMA1, LIPH, LITAF, LLGL2, LMNA, LPP, LRATD1, LRP10, LRP4, LRRC1, LRRC19, LRRFIP1, LSR, LYPD8, MACIR, MAL2, MALL, MAP1LC3B, MAPK1, MARCKS, MARCKSL1, MARVELD1, MAX, MAZ, MCL1, MCOLN2, MGLL, MICAL2, MICOS10, MIDN, MIER1, MIER3, MKNK2, MKRN1, MLXIP, MMP28, MOB3B, MPC1, MRPL41, MS4A12, MT-ATP6, MT-ATP8, MT-CO2, MT-ND1, MT-ND3, MT-ND4, MT-ND4L, MT1M, MUC12, MUC13, MUC20, MUC4, MXD1, MXI1, MYH9, MYL12A, MYLK, MYO15B, MYO1D, MYOF, NAAA, NANS, NBPF1, NCEH1, NDRG1, NET1, NEURL1B, NFE2L1, NFKBIZ, NHSL3, NOX1, NPC2, NPDC1, NPTN, NR2F6, NR3C2, NT5E, NUDT4, NUPR1, NXPE4, OAF, OAS1, OCLN, P2RX4, PACSIN2, PADI2, PAG1, PAPSS2, PAQR8, PARM1, PCSK7, PDCD4, PDCD6IP, PDE4C, PDE8A, PERP, PEX26, PFN1, PI3, PID1, PIGR, PIGZ, PINK1, PIP5K1B, PJA2, PKIB, PKP2, PLA2G10, PLAC8, PLAUR, PLBD1, PLCD1, PLCD3, PLEKHB2, PLEKHG6, PLOD2, PLPP1, PLS1, PLSCR1, POLD4, POLR2H, PON2, PPARD, PPARG, PPDPF, PPM1B, PPP1CB, PPP1R12B, PPP2CB, PRAC1, PRDM1, PRDX6, PRKACB, PRKAR2A, PRR15, PRSS23, PRSS8, PSAP, PTP4A1, PTP4A2, PTPRF, PTTG1IP, PYGB, PYY, QSOX1, RAB5B, RAB5IF, RAB9A, RAC1, RAD21, RALBP1, RAP1A, RAP1B, RARRES2, RASSF6, RBM47, RCAN1, RERE, RETREG1, RETREG2, RETSAT, RFK, RHBDL2, RHOB, RHOC, RHOF, RHOU, RIMKLA, RIOK3, RMND5A, RNASE1, RPN2, RSU1, RXRA, S100A10, S100A6, S100P, SAMD9, SATB2, SCARB1, SCARB2, SCNN1A, SCNN1B, SDC1, SDC4, SDCBP, SDCBP2, SELENBP1, SEMA3C, SEMA4G, SERINC2, SERINC3, SERINC5, SFN, SFT2D2, SH3BGRL2, SH3BGRL3, SH3D19, SH3GLB1, SH3KBP1, SH3PXD2A, SHROOM1, SIAE, SIRT6, SLC16A1, SLC16A3, SLC16A9, SLC17A4, SLC17A5, SLC20A1, SLC25A23, SLC25A24, SLC26A2, SLC26A3, SLC35A3, SLC35D1, SLC38A1, SLC40A1, SLC44A1, SLC44A4, SLC4A4, SLC60A1, SLC6A8, SLCO2A1, SLPI, SMAD7, SMCHD1, SMIM14, SMIM22, SMPDL3A, SORL1, SPATS2L, SPIB, SPINK5, SPINT2, SPPL2A, SPTAN1, SPTBN1, SPTSSA, SQOR, SREBF2, SSBP3, SSPN, ST14, ST3GAL4, ST6GALNAC1, ST6GALNAC6, STARD10, STK24, STX3, SULT1B1, SYTL2, TAX1BP1, TAX1BP3, TBL1XR1, TCF7L2, TFCP2L1, TFF1, TFF3, TFRC, THBS1, THRB, TIMP2, TINAGL1, TJP3, TLE5, TM9SF2, TM9SF3, TMBIM1, TMBIM4, TMCC3, TMCO1, TMED10, TMED9, TMEM127, TMEM170A, TMEM171, TMEM248, TMEM45B, TMEM50A, TMEM54, TMEM59, TMEM63B, TMEM70, TMEM9B, TMPRSS2, TMPRSS4, TMSB4X, TMT1A, TNFRSF21, TNFSF10, TOB1, TP53INP2, TPD52, TPM3, TPM4, TRIB1, TRIM31, TRIOBP, TRPM4, TRPM6, TSC22D1, TSPAN1, TSPAN15, TSPAN3, TSPAN6, TSPAN7, TST, TTC22, TXNIP, TXNRD1, UBE2B, UBL3, UGP2, USP53, VAPA, VASP, VAV3, VCL, VDR, VIPR1, VMP1, VPS37B, VPS4B, VSIG2, WASL, WDR1, WFDC2, WIPF2, WLS, WSB1, XIAP, YWHAB, YWHAH, YWHAQ, YWHAZ, ZBTB7A, ZFP36L2, ZG16B

Column: JEM_20191130_TableS3.xlsx-stem_in_three_segments-gene
Caption: highly expressed in stem cells and TA cells (Fig. S3, A and B; and **Table S3**)  Click here for additional data file
Genes (362): ACADS, ACE, ADH1C, ADH5, ADIRF, AGR2, AIFM3, AK1, AKR1C3, AKR7A3, ALDH1A1, ALDH1B1, ALDOB, AMN, ANPEP, APIP, APOA1, APOA4, APOB, APOC3, APP, AQP1, AREG, ARID5B, ATP5MC1, ATP5MK, B2M, B3GNT7, BIK, BTG1, C12orf57, C19orf33, C1QBP, CA1, CA12, CA2, CALM1, CAPN2, CARD16, CASP1, CASP4, CBR1, CCL20, CCL25, CD24, CD320, CD44, CD68, CD74, CD9, CD99, CDHR5, CDK6, CEACAM5, CERS6, CES2, CHCHD10, CHN2, CHP2, CKB, CLCA1, CLDN15, CLDN3, CLDN4, CLU, CNN3, COX5A, COX8A, COXFA4L3, CPS1, CRACR2B, CRYL1, CST3, CXCL2, CXCL3, CYB5A, CYBA, CYCS, CYP27A1, CYP2W1, CYP3A4, CYP3A5, DAB2, DDC, DDIT4, DEFA5, DEFA6, DHRS11, DMAC1, DMBT1, DNASE1, DPEP1, DPP4, EDN1, EHF, EIF1AX, ENPEP, EPHB3, EPHX2, EPSTI1, ERBB3, FABP1, FABP2, FABP5, FABP6, FAM177A1, FAM3B, FAM3D, FCGBP, FERMT1, FN1, FRYL, FTL, FUOM, FXYD3, FXYD5, GADD45B, GCHFR, GDF15, GGH, GLUL, GMDS, GNPTAB, GPR15LG, GPR160, GPX2, GSTA1, GSTM4, GUCA2A, GUCA2B, H2AJ, H3-3A, HEBP1, HIGD2A, HLA-A, HLA-B, HLA-C, HLA-DQB1, HLA-DRA, HLA-DRB1, HLA-DRB5, HLA-E, HMGA1, HMGCS2, HOXA9, HOXB13, HOXB6, HOXB7, HOXB8, HOXB9, HPGD, HSD17B11, HSPA1A, HSPA1B, HSPA8, ID1, ID3, IDH2, IER3, IFI27, IFRD1, IGFBP2, IGFBP4, IL32, INTS6, IRF1, ITLN1, ITM2C, KCNJ13, KCNN4, KCTD12, KHK, KLF4, KLF5, KLF6, KLK1, KRT19, KRT20, KRT8, L1TD1, LCN2, LDHB, LEFTY1, LGALS2, LGALS3, LGALS9, LGR5, LITAF, LRATD1, LRRC26, LYZ, MAOA, MARCKSL1, MDK, MEP1A, MGST1, MISP, MLXIPL, MRPS6, MT-CYB, MT1A, MT1F, MT1G, MT1H, MT1M, MT2A, MUC1, MUC12, MUC4, MUC5B, MYO6, NAA38, NANS, NBL1, NDRG1, NDUFS5, NHERF1, NICOL1, NME1, NOSIP, NOX1, NPDC1, NTHL1, NUPR1, NXPE1, NXPE4, OAT, ODC1, OLFM4, OSR2, OTC, PBLD, PDK4, PEPD, PERP, PFN1, PHGR1, PIGR, PIK3R1, PLA2G2A, PLAAT4, PLCB3, PLEKHJ1, PMAIP1, PMM1, PPA1, PPDPF, PPP1R16A, PRAC1, PRAC2, PRAP1, PRDX5, PRDX6, PRR13, PRR15L, PRSS2, PRSS23, PSMB9, PTGDR, PTGR1, PTMS, PTPRO, PYY, RAMP1, RARRES2, RBM3, RBP2, REEP6, REG1A, REG1B, REG3A, REG4, REXO2, RGMB, RGS10, RGS2, RHOB, RNASE1, RPL17, RPL22, RPL23, RPL27, RPL30, RPL37A, RPL4, RPL5, RPL6, RPS16, RPS17, RPS20, RPS4Y1, RPS7, RPSA, RSRP1, S100A10, S100A6, SAT2, SATB2, SCUBE2, SEC11A, SELENOP, SERF2, SERPINA1, SERPINB6, SGK1, SH3BGRL3, SI, SLC12A2, SLC13A2, SLC28A2, SLC39A5, SLC39A8, SLC3A1, SLC40A1, SLC44A4, SLPI, SMAGP, SMIM24, SMIM31, SMOC2, SOD3, SOX4, SPINK1, SPINK4, SQOR, SRI, ST6GAL1, ST6GALNAC1, ST6GALNAC6, STARD10, SYCE1L, SYNGR2, TAGLN2, TCEA3, TCF7, TFF3, TFPI, TIMP1, TM4SF5, TMC5, TMEM176A, TMSB4X, TNFRSF14, TRABD2A, TRPM4, TSPAN1, TSPAN12, TSPAN3, TSPAN8, TSPO, TUBB2A, TXN, UBC, UQCRB, UQCRH, URAD, VDR, VSIG2, WFDC2, ZBTB10, ZFP36, ZFP36L1

Column: JEM_20191130_TableS3.xlsx-TA_specific-Unnamed_0
Caption: highly expressed in stem cells and TA cells (Fig. S3, A and B; and **Table S3**)  Click here for additional data file
Genes (197): AHCY, ANAPC11, ANP32B, ANP32E, ARHGAP11A, ARL6IP1, ASF1B, ASPM, AURKB, BCL2L12, BCL7C, BIRC5, BUB3, BZW2, CACYBP, CARHSP1, CBX3, CBX5, CCDC34, CCNA2, CCNB1, CCNB2, CCT6A, CDC20, CDCA3, CDCA7, CDCA8, CDK1, CDKN3, CDT1, CENPF, CENPH, CENPK, CENPM, CENPN, CENPU, CENPW, CHCHD2, CKAP2, CKLF, CKS1B, CKS2, CMSS1, CNN3, COTL1, DDX39A, DEK, DHFR, DNAJC9, DNMT1, DTYMK, DYNC2I2, EEF1B2, ERH, EZH2, FEN1, FOXM1, GCSH, GGCT, GINS2, GPSM2, GTSE1, H2AX, H2AZ2, H4C3, HACD3, HDAC2, HELLS, HMGA1, HMGB2, HMGB3, HMMR, HNRNPA2B1, HNRNPAB, HNRNPD, HNRNPF, HNRNPR, HP1BP3, HPRT1, HSP90AA1, ILF2, ILF3, ITGB3BP, KHDRBS1, KIF20B, KIF22, KIFC1, KPNA2, KPNB1, LBR, LMNB1, LMNB2, LSM3, LSM4, MAD2L1, MCM3, MCM5, MCM7, MIS18A, MIS18BP1, MKI67, MND1, MRPL11, MRPL37, MRPL51, MZT1, MZT2A, NASP, NOP56, NSD2, NUCB2, NUDCD2, NUDT1, NUDT21, NUF2, NUSAP1, OLFM4, PA2G4, PAFAH1B3, PAICS, PAXX, PBK, PCLAF, PCNA, PFN1, POLE3, PPIF, PPIH, PPM1G, PRC1, PRDX3, PRKDC, PRPS2, PSIP1, PTGES3, PTTG1, RACGAP1, RAD21, RAD51AP1, RBBP7, RBMX, RHEB, RNASEH2A, RNASEH2B, RNPS1, RPA3, RPS26, RPSA2, RRM1, RRM2, SFPQ, SGO1, SIVA1, SKA2, SKP2, SMC1A, SMC2, SMC4, SNRNP25, SNRPA, SNRPG, SPC25, SRP9, SRPK1, SRSF2, SRSF3, SSRP1, STMN1, SYCE1L, TACC3, TFDP1, TK1, TMEM97, TMPO, TOMM40, TOP2A, TP53, TPGS2, TPRKB, TPX2, TRA2B, TRAP1, TUBA1B, TUBB, TUBB4B, TYMS, UBE2C, UBE2I, UBE2S, UBE2T, UQCC2, USP1, VPS29, VRK1, YWHAH, YWHAQ, ZWINT

Column: JEM_20191130_TableS3.xlsx-TA_in_three_segments-gene
Caption: highly expressed in stem cells and TA cells (Fig. S3, A and B; and **Table S3**)  Click here for additional data file
Genes (360): AADAC, ABCB1, ABO, ADH1C, ADIRF, AGR2, AGR3, AHNAK, AK1, AKR1B10, AKR1C1, AKR1C3, AKR7A3, ALDH1A1, ALDOB, AMN, ANPEP, APOA1, APOA4, APOB, APOC3, APP, APRT, AQP1, ASCL2, ASS1, ATP1A1, ATP5MC1, ATP6V0B, B3GNT7, BEX3, BIK, BSG, BTG2, C12orf57, C12orf75, C19orf33, C1QBP, CA1, CA12, CA2, CA4, CA7, CAMK2N1, CARD16, CASP1, CBR1, CCL20, CCL25, CD24, CD320, CD59, CD63, CD68, CD74, CD9, CDCA7, CDHR5, CDK6, CEACAM5, CES2, CHCHD10, CHN2, CHP2, CKB, CLDN15, CLDN4, CLU, CNN3, COTL1, COX5A, COX7A2L, COXFA4L3, CPS1, CRIP1, CSTB, CXCL1, CXCL2, CXCL3, CYB5A, CYBA, CYBRD1, CYCS, CYP3A4, CYP3A5, DCTPP1, DDC, DEFA5, DEFA6, DEGS2, DGAT1, DHRS11, DMBT1, DNASE1, DPEP1, DSTN, DUT, DYNLL1, EGR1, EIF5A, ENPEP, EPHX2, EPSTI1, FABP1, FABP2, FABP5, FABP6, FAM151A, FAM162A, FAM177A1, FAM3B, FAM3D, FBP1, FCGBP, FCGRT, FKBP5, FN1, FOSB, FOXA2, FTL, FUOM, FXYD3, G0S2, GDF15, GGH, GLUL, GMDS, GMNN, GNA11, GNPTAB, GPR15LG, GPX2, GSTA1, GSTA2, GSTM4, GUCA2A, GUCA2B, H2AJ, H2AZ1, HAAO, HEBP1, HES1, HES4, HIGD1A, HLA-B, HLA-DQB1, HLA-DRA, HLA-DRB1, HLA-DRB5, HLA-G, HMGA1, HMGCS2, HOXB13, HPGD, HSD17B11, HSD17B2, HSPA1B, HSPA5, HSPB1, HSPE1, ID3, IER3, IFI27, IGFBP2, IGFBP4, IL1R2, IL32, IRF2BP2, ITLN1, ITM2C, KCNJ13, KCNN4, KCTD12, KHK, KLF4, KLK1, KRT18, KRT19, KRT20, KRT8, L1TD1, LCN2, LDHA, LDHB, LEFTY1, LGALS2, LGALS4, LGALS9, LITAF, LMO4, LYZ, MALL, MANF, MAOA, MARCKSL1, MDK, MEP1A, MGST1, MISP, MLXIPL, MRPL41, MS4A8, MT-ND1, MT-ND2, MT-ND3, MT-ND4L, MT1E, MT1F, MT1G, MT1H, MT1M, MT1X, MT2A, MTTP, MUC1, MUC12, MUC17, MUC4, MUC5B, MYH14, MYO1A, NANS, NAPRT, NDRG1, NDUFS5, NEU4, NHERF1, NICOL1, NOX1, NR1H4, NR4A1, NUCB2, NUPR1, NXPE1, NXPE4, OAT, OLFM4, OSR2, OTC, PARM1, PBLD, PCK1, PEBP1, PEPD, PHB1, PHGR1, PIGR, PKIB, PLA2G2A, PLAAT4, PLCB3, PLLP, POLR2K, PPA1, PPDPF, PRAC1, PRAC2, PRAP1, PRDX1, PRDX5, PRDX6, PRR13, PRSS2, PSME2, PTGDR, PTGR1, PTMS, PTPRO, PYCR1, PYY, QSOX1, RAB32, RAC1, RAMP1, RANBP1, RARRES2, RBP2, REEP6, REG1A, REG1B, REG3A, REG4, REPIN1, RHOB, RNASET2, RNF186, RPL23, RPL30, RPL4, RPL6, RPS16, RPS20, RPS27, RPS4X, RPS4Y1, S100A10, S100A11, S100A6, SAT2, SATB2, SDF2L1, SELENBP1, SELENOP, SELENOW, SERF2, SERPINA1, SERPINB5, SERPINB6, SGK1, SH3BGRL3, SI, SLC12A2, SLC25A39, SLC26A2, SLC28A2, SLC39A5, SLC39A8, SLC51B, SLC5A1, SLPI, SMAGP, SMIM24, SOD3, SPIB, SPINK1, SPON1, SQOR, SRI, ST6GAL1, ST6GALNAC1, ST6GALNAC6, STARD10, SYCE1L, TAGLN2, TFF3, TIMM10, TIMP1, TKFC, TMC5, TMEM141, TMEM176A, TMEM253, TMSB4X, TNNC2, TOMM22, TOMM40, TPM1, TRPM4, TSPAN1, TSPAN8, TSPO, TUBB2A, URAD, VDR, VSIG2, WFDC2, YBX1, YWHAH, ZG16, ZG16B

Column: JEM_20191130_TableS6.xlsx-enteroendocrine_specific-Unnamed_0
Caption: peptidyl glycine α-amidating monooxygenase, peptide tyrosine-tyrosine, and insulin-like peptide 5; Fig. 3 C and **Table S6**  Click here for additional data file
Genes (70): ARFGEF3, ATF3, BBLN, BEX2, BTG2, C12orf75, CACNA1A, CADPS, CBX6, CEP126, CHGA, CHGB, CPE, CRYBA2, DDX5, DNAJC12, EGR1, EID1, ERLN, ETV1, FEV, FOS, GABARAP, GCG, GCH1, GCLC, GNG2, GUCY2C, H1-10, IER2, INSM1, JUNB, JUND, KCTD12, LUC7L3, MIF, MYL6B, NEUROD1, NISCH, NKX2-2, PAM, PCSK1, PCSK1N, PTMS, PTPRN2, PYY, QPCT, RAB26, RAB3B, RIMBP2, SCG2, SCG3, SCG5, SCGN, SCT, SEC11C, SLC29A4, SNRPN, SSR4, SYT13, TFF1, TIMP1, TLE5, TTR, TUBA1A, UCN3, UCP2, VAMP2, VWA5B2, ZNF428

Column: JEM_20191130_TableS6.xlsx-enteroendocrine_in_ileum-Unnamed_0
Caption: peptidyl glycine α-amidating monooxygenase, peptide tyrosine-tyrosine, and insulin-like peptide 5; Fig. 3 C and **Table S6**  Click here for additional data file
Genes (344): AADAC, ABCB1, ABCB10, ACADS, ACE, ACE2, ACOT8, ACSL5, ADGRG4, ADH4, ADH6, ADIRF, AGPAT2, AGR3, AIP, AKR1C3, AKR7A3, ALDH1A1, ALDOB, AMN, ANGPTL4, ANPEP, ANXA4, AOC1, APOA1, APOA4, APOB, APOC3, APOL1, ARL4A, ARLN, ARPC1B, ASL, ASS1, ATP1B3, ATP5IF1, AZGP1, B2M, BAALC, BAK1, BEST4, BEX1, BEX5, BIRC3, BLOC1S1, BLVRB, BTNL8, C8G, CACNA2D1, CALY, CAMK1D, CASP1, CASP4, CBR1, CCDC50, CCK, CCL15, CCL25, CD74, CD82, CD99, CDHR2, CDHR5, CDK6, CDKN1A, CEP57, CES1, CES2, CFB, CHGA, CHMP2A, CHP2, CISD1, CISD2, CLDN15, CLDN7, CLU, CNKSR3, COMTD1, CRAT, CREB3L3, CRISP2, CRYL1, CXCL16, CYB5A, CYBRD1, CYP27A1, CYP3A4, CYP3A5, CYP4F3, DAB1, DAPK2, DEFA5, DEFA6, DHRS11, DHRS3, DHRS7, DIRAS3, DMBT1, DNASE1, DNPH1, DPEP1, DPP4, EIF6, ENPEP, EPHX2, EPN1, EPSTI1, ERO1B, ERRFI1, ESPN, ETFB, EXOC7, F10, FABP1, FABP2, FABP5, FABP6, FAM151A, FAM3B, FATE1, FAXDC2, FBP1, FCGRT, FKBP5, FLVCR1, FOLH1, FTH1, FTL, FUOM, GADD45B, GALK1, GALNT13, GCHFR, GCLM, GCNT1, GDA, GLRX, GPBAR1, GPR160, GPX4, GRIA4, GSG1, GSN, GSTA1, GSTA2, GSTK1, GSTM4, GUCA2A, GUCA2B, H1-2, HADHA, HDDC2, HEBP1, HIGD1A, HLA-A, HLA-B, HLA-C, HLA-DQB1, HLA-DRA, HLA-DRB1, HLA-DRB5, HLA-E, HLA-F, HMGA1, HOPX, HPGD, HSD17B11, HSD17B2, HSPA1A, HSPA1B, HSPA8, HTATIP2, IL32, ISG15, ISG20, KCNJ3, KCTD12, KHK, KRT19, KRT20, KRT8, LCN15, LCORL, LDHA, LEAP2, LGALS2, LXN, LY6E, LYPD8, MALL, MEP1A, MGAM, MGAT4A, MIF, MISP, MPST, MRPS21, MS4A10, MT1E, MT1F, MT1G, MT1H, MT1X, MT2A, MUC17, MUC3A, MYCL, MYO1A, NAALADL1, NDUFA5, NFKBIZ, NHERF1, NHSL1, NOVA1, NPW, NR1H4, NTS, OAT, OAZ1, OLFM4, ONECUT3, OR51E1, OSR2, OTULINL, PAX6, PCK1, PCK2, PCLO, PCSK1N, PDE9A, PDK4, PDLIM1, PDLIM4, PDZK1, PEBP1, PEMT, PEPD, PHGR1, PKM, PLAAT4, PLAC8, PLCG2, PLCXD2, PLIN2, PLIN3, POLD4, PPP1R16A, PQBP1, PRAP1, PRELID1, PRR13, PRR15L, PRSS3, PSMB8, PSMB9, PSME2, PTGR1, PUF60, PYCARD, RAB17, RAB3C, RAMP1, RARRES1, RBBP8NL, RBCK1, RBP2, REEP6, REG1A, REG1B, REG3A, REG4, RFX6, RHOC, RPL36AL, RPRML, RPS4Y1, RPS6KA3, RTN1, S100A11, S100A6, SAR1B, SCG2, SCN3A, SCO2, SCT, SDCBP2, SELENOP, SERPINA1, SERPINB1, SERPINB6, SGK1, SGPL1, SI, SIL1, SLC13A2, SLC15A1, SLC3A1, SLC5A1, SLC67A1, SLC6A19, SLC7A9, SLC8A1, SMIM24, SNAP25, SPINK1, SPINK4, SST, SULT1A2, SUMO3, TAC1, TFF1, THOP1, TIMM10, TKFC, TLCD5, TM4SF20, TM4SF4, TM4SF5, TM7SF2, TMBIM1, TMC5, TMEM139, TMEM141, TMEM176A, TMEM176B, TMEM220, TMEM37, TMIGD1, TMUB1, TNNC2, TOR1AIP2, TP53INP1, TSC22D3, TSHZ2, TSPAN8, UBALD2, URAD, VAMP8, VPS13A, VSIR, XBP1, XPNPEP2, ZBTB16
